Paper: PMC7809447
Source: Rummagene, which extracts columns of genes from supplementary tables. Genes are given as human symbols even where the study used another organism, and not in the table's order.

Column: 41598_2020_Article_79145.nxml--Gene
Caption: ABI StepOne Plus PCR system. The PCR conditions were as follows: 95 °C for **1**  qPCR genes of interest, sense and antisense primer sequence and amplicon sizeCXCL10CCR7IL-12CD206CD163CCL17NFκB (RELA)IRF3
Genes (6): CD163, CCR7, CXCL10, IRF3, MRC1, CCL17
